Paper: PMC11631752
Gene lists read by software from the paper's tables and supplementary files (Rummagene). Names were converted to human gene symbols, whatever the organism studied; row order is not kept.

Column: 41588_2024_1952_MOESM1_ESM.pdf-9-Gene
Genes (28): ACTN2, DSP, NEXN, FHOD3, PLN, TNNI3, LMNA, DSG2, DES, ACTC1, JPH2, MYBPC3, FLNC, ALPK3, TPM1, BAG3, VCL, PRKAG2, PKP2, MYL2, MYH7, RBM20, TNNT2, SCN5A, MYL3, CSRP3, TNNC1, TTN

Column: 41588_2024_1952_MOESM4_ESM.xlsx-S4-Unnamed_9
Genes (52): CSRP3, SERPINB9, PLEC, PKD1, CCDC141, EPHB1, SSPN, MTSS1, RBM20, AKR1A1, MITF, NEDD4L, GATA4, CDKN1A, ACTN2, CLCNKA, HSPB7, LMF1, FLNC, MYO1C, RRAS2, PITX2, FHOD3, ZNF592, NMB, HECTD4, AGO2, DMAC2, RPL22, PXN, LSM3, CTSB, HLA-DQB1, XPC, SH2B3, DNAJC18, MAPT, DERL3, PLN, FNDC3B, ILF3, BAG3, DEFB136, RSPH6A, SVIL, HLF, PTK2, PRKCA, SMARCB1, ZBTB17, TTN, FAAP20

Column: 41588_2024_1952_MOESM4_ESM.xlsx-S7-Unnamed_1
Genes (1018): SIX4, CARS2, BAMBI, SLC9A5, USP17L2, MYO15B, AGAP5, LRP4, ERLN, ARFGAP2, MAP3K7, MAP3K7CL, TESK2, OR9K2, GNPNAT1, NECAP2, UBE2D2, GATAD2A, VASP, PMEL, SMIM1, TOM1L1, GSTT2B, EIF2AK2, NMB, WDR73, MOCOS, NOVA2, CFAP68, NOLC1, LPIN1, ACTBL2, LGALS8, CARMIL2, PXMP2, CTRL, TAS1R1, PPP2R1B, CNPY2, SSPN, MRPL58, SMARCB1, RSPH6A, SPPL2C, RAB20, CD72, KIF3A, IGLL1, TMEM182, GLS2, TNFRSF14, MUTYH, OR1D4, C2orf69, ITGB4, PRKCA, LDB3, GIPR, SESTD1, MKRN2OS, GBF1, FBXL8, SOWAHA, FUBP1, NCOA6, GOLGA3, EBLN2, ASH1L, ZNF93, FAM194C, RUSC1, PMF1, EML2, HCN3, SQLE, SLC66A2, TMEM233, GNPTG, TRIM17, LRCOL1, HPGDS, IGFALS, LRP11, DMPK, GTF2H3, CHCHD4, RHOU, OR1E2, PTS, SMO, OGA, CABIN1, MFSD1, MYDGF, CA9, CDC50B, PBX4, RPL32, BACH1, NFIA, VCL, ADIRF, RIT1, IRF5, STXBP4, ENKD1, RUSC2, TAB2, NME3, PTK2, CRHR1, CLCNKB, QPCT, TPRG1L, BAZ2A, MIF, TSNAXIP1, CDK2, ZNF140, ZSWIM5, PPM1N, SHROOM1, POFUT4, NAXD, SIT1, SLC39A13, EDEM2, SEC24C, FAM167A, ACD, SZRD1, TMEM8B, IL18, FBXL5, MLF1, DDB2, EDC4, RASSF8, CHFR, SLC25A19, AMOTL2, SHOX2, DNA2, PTPRS, ETV7, SACK1C, GATA4, MRPL38, INPP5F, PDZRN3, GRID1, E2F6, PRDX1, C8orf76, UQCC1, ACTR1A, SOAT1, TATDN1, TMEM204, FHOD1, MYL6, SGO2, CSTPP1, METRN, PRDM16, FBXO46, SIL1, ZNF682, RECQL5, CACNA1H, PSKH1, NEDD4L, MSLN, AGBL2, EIF2B1, CHCHD10, HES2, NKAPD1, PANK4, PA2G4, ARHGEF39, HASPIN, ZHX1-C8orf76, RIPOR1, DEFB135, BLK, CCDC60, SARNP, BCO2, WAPL, ATP9B, C11orf52, SYNPO2L, MIF4GD, SLC25A16, SSR2, SEMA4A, METTL2B, SMIM5, FBXO42, SMG5, ULBP3, TYW5, MNAT1, SRARP, SHLD2, ACTRT2, MSMP, ZHX1, RGP1, USP33, MMP24, SHPK, WNT3A, CAND2, CCDC174, SPATA22, STING1, SDHD, GRK5, SYMPK, TAPT1, SULT6B1, MTSS1, TSEN54, MPP7, UBE2I, PYM1, ADAMTSL3, XPC, OR6C6, CENPT, LAYN, SKI, GARIN1A, ZBTB48, CTSB, LAMTOR2, ATP6V0A2, MAP1LC3A, SPAG8, TMEM52, ATP13A1, TMEM100, MORN1, OPN1SW, APOF, SIX1, RBMS2, ITGA5, PLEKHA3, SUSD2, ERCC1, TET1, LMNA, RAB44, WDR90, EFCAB11, IGFL2, ANXA7, CRIM1, DNAJC9, KCNG2, EME2, TMEM185B, CCNI2, ASPA, E2F4, EDARADD, SLC39A5, ZNF506, SPATA24, STRN, GPR137B, NTAQ1, CALU, FAM149B1, NCBP3, RER1, SEC23IP, SAP30BP, NCKAP1L, ZNF572, MTCH1, GNG13, EPHB1, KCTD20, LEAP2, OR6C1, ANTKMT, STK38, PROCR, WRAP73, TELO2, KATNA1, DNAJC18, PNPLA1, RYK, MMACHC, ITGAE, IGFL1, ZNF70, HERC4, TSR3, RNF187, TPSG1, PDE8A, GJC2, FAM91A1, RAB5B, RDH5, ANAPC13, UNKL, DNAJC12, IRS2, MMP19, DPEP3, TIPE1, CEP250, DDT, DDX28, PSD, TMEM94, ANKRD52, PPP3CB, HES5, SMARCC2, IRF2BP1, METTL26, IQSEC1, CENPF, ELMO3, MELK, CCDC136, TMEM65, BNIP5, AHCYL2, OR1A2, TIMELESS, CHRAC1, CKM, POLL, OR1E1, TMEM69, TBC1D31, NPHP4, STYX, NOL3, TAX1BP3, ZNF10, DEFB136, SFXN4, GPR137C, MRPS7, KCTD2, LMF1, PITX2, PIH1D2, PPP1R1A, MSS51, TXNDC16, ESPN, OSBPL6, VPREB3, IL33R, C1QTNF8, LACRT, CLTA, CCDC141, FEM1A, MCMBP, GGA3, TNPO3, P2RX2, TSEN2, TTN, LYZL1, ELOVL3, NUP43, OR6C74, RAPSN, HEATR5B, PIGU, OR1A1, APOH, ALPK3, USP17L7, DNAJC14, CD38, SLC68A1, PEX10, CLK2, B3GNT9, MAPK8IP3, EIF6, ATP5F1B, GDF5, C20orf173, RYR2, KLHL38, FBXL16, C22orf15, CEP112, RRAS2, CBFB, CPLANE2, CD63, IL23A, KLHL21, MTR, NUP160, CRYAB, ZZZ3, RGS10, PRKCH, PTGFR, HEATR1, GDF11, BST1, TTC8, STH, MRPL55, GSTT2, MITF, PHF13, FTCDNL1, DDHD1, CAMK2G, EPHA2, SLC6A6, TMEM43, MRPS16, TPSD1, ZNF14, HSPB7, RAB25, ZBED11, STUB1, LATS1, PPIL1, SUMO4, FGFBP1, LLGL2, MAIP1, GGT7, NFATC1, FLNC, DAP3, MIGA1, MEGF6, HSF4, PPRC1, ANXA13, GDF9, COX11, WFIKKN1, EVPL, NCOR2, SPECC1L, TRPV1, TSPAN33, CTCF, ELP2, YJEFN3, ZNF253, PLCH2, ZC3H10, NDUFAF7, NEIL2, ACOT7, LRRC47, SALL3, NEXN, TYW2, C1QTNF4, CASKIN2, PLEKHG4, MATR3, TRIM47, UQCRQ, SEMA6B, CASP9, GIPC2, FSTL4, ZC3H12D, ERBB3, NPM3, RARRES1, PTPN14, GPR153, TPGS2, CUEDC2, FGFBP2, SUFU, LDB2, HILPDA, PPP4R2, FBXO32, THBS1, PPIL4, MCRIP2, NUTM2A, RNF207, ATP6V0D1, RSRC1, THAP11, RAET1E, CCIN, IFT140, NRN1L, RNF139, AKR1A1, DERL1, VIT, SNCG, NPR2, SIX5, PPP5C, UNC13B, ANK2, PMF1-BGLAP, BAIAP3, ERO1B, HINT2, HIF3A, RNF38, SRRM4, DERL3, CAMK2D, NSMCE2, DDTL, KLC3, H3-4, ATOH7, ARMC7, DNAH10, RNF41, BACH2, CTNNA3, DDI2, ZNF90, PLEKHM2, CPNE5, RAD50, TOR3A, UQCC4, IFI44L, WBP2, NRG2, DUS2, PLAU, PROB1, GUK1, RBM45, LCAT, TRIM11, FAM131C, P2RX1, GPBP1L1, TIAL1, MTCH2, ATP8B1, NABP2, PLET1, GOLGA6L4, FGF8, LPAR2, MUCL1, TEX12, ATP6V1F, ERG, ROCK2, CHCHD1, PIGQ, GRB2, DDX55, CCDC107, IL4, KCP, PRKAB1, RPL41, PSD2, HSPA4, SPRYD4, HEMK2, PROM1, TMED2, ATP2A3, H2AC25, FBLIM1, TOE1, RALB, COL4A2, EIF2AK4, DIXDC1, OR1G1, JPT2, ZDHHC1, RANBP10, MMP24OS, PI16, P2RX5, CFAP70, H3-3B, ZCCHC10, TRMT5, UNC13D, HPDL, CIAO3, CHTF18, PRKD3, BHLHE41, CHD5, RAB40C, OR10A7, OBSCN, GON4L, LTN1, IL13, PAX5, NADK, MZB1, TRPV3, SLC28A1, NANOS2, C10orf95, FKBP7, NDUFB9, NUBP2, RNASEH2B, AFF4, CS, THAP3, TRADD, KANSL1, OR3A1, NTSR2, ZZEF1, CEP104, IQCJ, CELF1, OR13J1, HES3, FSIP1, TRAPPC9, TMT1B, FERMT2, NFKB2, GINM1, CDK11A, FHOD3, LRRC37A, FOXN3, FRMD4B, DPP9, PSMC6, DPEP2, KIAA1328, ACTN2, NR1H3, SYT11, CEP63, ENPEP, ABL2, NDUFS3, DGKA, GGT5, AP3M1, HAGHL, NDST2, OPN4, PIM1, PPARG, USP16, PRRT4, TESK1, TEN1, ZBTB17, ZNF486, PXT1, IBA57, FAR1, ACOX1, SPEN, DNAJC16, FBXL15, RPS26, CAMKK1, PSMC3, HSPB8, HPS6, RHBDL1, C6orf89, UBQLN4, MMEL1, ZNF84, SLC16A5, ERGIC3, SPATA21, GTSF1, NOL9, IL18RAP, TM2D1, SLC9A4, INHBB, ERO1A, EXOC3L1, GLI2, SLC9A2, MYBPC3, DMWD, KCNJ15, ZNF705D, CYP2R1, SPAAR, SPATS2L, CTNS, ECD, ZNF592, GABRD, EPB41L5, MKRN2, AOX1, WASHC5, IGFL4, GRIK1, CAPN15, NUP85, RTN2, IFI44, ZNF664, ACSS2, NASP, RUFY2, OR6C75, ARHGEF2, SEC11A, TOR1AIP2, SMYD2, NEUROD4, POLR1G, TPSAB1, WAC, TPSB2, ALPK2, PDE3B, GMIP, NUTF2, ZNF891, FDXACB1, ATP5PD, CCDC92, YY1AP1, TSSK6, PTPMT1, ERCC2, OR6C3, FOSB, ANHX, MALT1, TCTN2, PRKRA, FNBP4, RPL22, ARHGEF19, PATJ, GPR176, CALML6, ITGA7, PPP1R13L, HNRNPH3, ECSCR, BTG4, SPI1, ESYT1, DLAT, BGLAP, PACSIN3, KLHL27, CIMIP2B, FBRSL1, KCTD19, LRRC36, DNAJC11, MMD, MAPT, MRPS34, RILPL1, ZNF101, PHAF1, CLCN7, PSMB10, MIP, RWDD2B, SLC38A6, SIX6, RECK, H2BC26, WNT9A, EMC6, ULBP1, SLC25A34, CXXC5, KDM4B, SSTR5, PDLIM5, TMEM40, ANKLE2, HOATZ, BMPR1A, GLIPR2, RHOT2, COQ10A, UNK, OPA3, ALG9, CCDC17, PDE1B, GNB1, LDB1, DPCD, GPBP1, SIRT1, COL4A1, TIMM8B, ETS2, MATCAP1, TRPC4AP, FAM221B, GBA2, NHLRC4, CRAMP1, CREB3, IGFL3, PGLYRP1, AXDND1, MAST2, BRPF3, POU2AF1, GFM1, KHDC4, PLEKHG5, PRR35, GPR4, PPP1R14C, TTC34, FER1L6, SIK2, OR6C65, MSTO1, TPM2, IMPDH1, ITPR2, ING1, WNT7A, GRIP2, SPSB3, CILP2, MYOZ1, CEBPZOS, WDR24, SLC67A2, GFOD2, SUOX, PLEKHM1, PAN2, FDFT1, PBLD, SUMO2, AGMAT, TP73, SLC25A44, SMARCAD1, BAG3, ATAD2, MYPOP, TPPP3, KBTBD4, RAB11FIP3, RXFP4, SLC2A11, PARD6A, STAT2, SLC23A1, HRCT1, SEPTIN8, GPATCH11, SRSF3, TLN1, LSM3, DCD, CTDP1, C16orf86, FAM163A, PRXL2B, MT1HL1, ARL17B, SLC12A4, QPCTL, FGD2, PAQR6, NT5C, JPT1, ACP2, MADD, DNAJB4, PGAM5, RAF1, PITX3, CIMIP5, BMPR1B, TOR1AIP1, GARIN1B, FAM20B, KY, AGO2, LXN, ARF1, KCTD18, COPB1, OR1R1, MMRN2, RAET1L, TMEM208, PKLR, DRICH1, ULBP2, ARMH3, FBXW4, SOX8, ZNRF4, PCTP, FAAP20, TRIM65, HSD11B2, PAIP2, OR3A3, JMJD8, CCDC154, RPUSD1, PLIN3, CCDC61, MMP11, GSS, TMEM82, SNRPD2, RGL4, CFAP74, MYL6B, TP53INP2, RAET1G, PTX4, DLEU7, AGRP, PRDX3, TDRD5, CCDC27, ZNF605, PCMT1, FDPS, FOXA3, PTPN4, HLF, GALK1, OR3A2, ARSJ, ORMDL2, TNFRSF25, CEBPZ, ZSWIM8, SLC66A3, DEFB134, FAM86B1, FAM180B, NDUFA13, DEFB130A, BLOC1S1, FEZ2, CCT8, IL18R1, PROX1, KCNAB2, ARHGEF16, SACK1A, CCDC78, MEX3A, ICMT, ARRDC5, PRKCZ, CLCNKA, CDKN1A, PSMA1, NPHS2, GLUD1, CKAP5, KCNIP2, FBF1, GNE, PIK3R3, USP54, C14orf39, ZNF268, GREB1, CDK3, FAM25A, TICAM1, ZNF26, TESPA1, PJVK, POLE, CC2D2A, IKZF4, ZSCAN2, FAM86B2, RBM28, MYPN, C1orf35, MYH7B

Column: 41588_2024_1952_MOESM4_ESM.xlsx-S7-Unnamed_2
Genes (1025): IGFL4, GRIP2, TRPC4AP, OPA3, PLCH2, GLUD1, HPGDS, LRRC47, C8orf76, TESPA1, JMJD8, OR6C74, E2F4, NUP43, CABIN1, PGAM5, TAB2, NFIA, HLF, MYPOP, NDUFAF7, IGFL3, TBC1D31, GJC2, TXNDC16, CPLANE2, RUSC2, OR6C1, TMEM40, SFXN4, PTK2, PPRC1, ACTRT2, TAX1BP3, MSMP, GNE, ATP6V0A2, UQCC4, GRID1, NEDD4L, CAND2, OR9K2, FAM91A1, ATP5PD, TOM1L1, SHLD2, FBXL5, H2AC25, H2BC26, CHCHD4, FRMD4B, C20orf173, FHOD3, YJEFN3, ECSCR, PPIL1, MAST2, PITX2, EVPL, NAXD, TATDN1, EIF6, PSD, GGT5, TIAL1, DCD, THAP3, SUSD2, TOR3A, GGA3, CHTF18, DDX28, ZNF506, C22orf15, RILPL1, HEATR5B, KDM4B, CACNA1H, PHF13, HSD11B2, CBFB, CNPY2, MRPL55, FAM86B2, NME3, P2RX1, MTCH1, TP53INP2, CCDC174, OR1E2, RIPOR1, SIX5, RECQL5, ZNF682, OBSCN, SLC9A2, DNAJB4, ANAPC13, HSPB8, PROM1, GRK5, ARHGEF16, PSMA1, TPSG1, MMD, CDK3, NADK, ZBED11, MT1HL1, DPP9, ZSCAN2, TMEM185B, DNAJC18, GARIN1A, PYM1, STRN, HES2, GATAD2A, ARHGEF19, TYW5, CHD5, NOLC1, SMARCC2, ZZZ3, POLE, SUMO4, GMIP, SLC38A6, P2RX5, TRIM17, RHBDL1, RPL32, POU5F1B, VIT, PIGQ, AKR1A1, PXMP2, FAM149B1, SPEN, EME2, RBM28, P2RX2, PRKRA, TSEN2, ACTR1A, ZNF592, RAB20, SLC12A4, NMB, ARSJ, FGFBP1, PROX1, CHRAC1, OR1A1, RAB40C, CASKIN2, SEC23IP, CRAMP1, RNF139, CDKN1A, ZDHHC1, CREB3, PTPN4, MIGA1, PARD6A, SESTD1, UQCC1, PBLD, CEP63, MALT1, CC2D2A, WNT3A, NDUFA13, RAF1, SUMO2, MATR3, ANK2, GARIN1B, PMF1, MMP24OS, TRMT5, PRXL2B, KCTD2, GOLGA6L4, MAP3K7, BMPR1B, NKAPD1, DEFB136, BLK, ABL2, NRG2, ITGB4, UBE2D2, TPPP3, GUK1, DNAJC12, TMEM52, WDR73, MYL6B, SIX1, SYNPO2L, TELO2, SMIM5, EIF2AK4, SLC68A1, SLC9A5, GABRD, SQLE, BGLAP, USP17L7, ATP9B, UHRF1, STUB1, SIK2, CXXC5, ANKRD52, MAP1LC3A, MRPL58, MYO15B, DNAJC11, CAPN15, HEMK2, OSBPL6, TMEM65, IQCJ-SCHIP1, IL18R1, PTPRS, SEMA6B, NCOA6, PSMB10, AP3M1, MADD, RGP1, RWDD2B, WNT7A, EDC4, OR3A2, TMEM208, NUTF2, PSMC3, STH, FNBP4, ITGAE, THAP11, RHOT2, CCDC107, ACOT7, SLC16A5, RNF187, CD72, ERCC1, SACK1C, SPAAR, ZNF26, ING1, GSTT4, UBQLN4, SPI1, ICMT, EML2, AMOTL2, RASSF8, VCL, RXFP4, TPGS2, PPP1R1A, RALB, QPCT, CLK2, TRIM65, IGLL1, HES5, KCNG2, CCDC27, IL18, ANHX, GSTT2B, RER1, SIX4, HEATR1, GNB1, PKLR, RAET1G, PAQR6, ITGA7, GBF1, CILP2, DMPK, TM2D1, SULT6B1, ZC3H10, FBXO42, NFATC1, DERL1, MIF4GD, TEN1, HSPA4, CD63, SPATA24, IFT140, FHOD1, PAIP2, GBA2, BAIAP3, ZNF891, NDUFB9, GPR137C, KCTD18, FAM163A, LATS1, RAB25, STK38, PA2G4, TP73, MCMBP, GFM1, LMNA, HERC4, GPR4, FOXN3, NPHS2, PAX5, LLGL2, HIF3A, AGAP5, FOXA3, TNFRSF25, SPRYD4, SPPL2C, SGO2, SPATA21, PRKCZ, PDLIM5, SRSF3, NRN1L, GPR153, MYPN, FAM221B, PIGU, OR3A1, NTAQ1, ADIRF, RUSC1, RAB11FIP3, ELMO3, TMEM69, PPP1R14C, BNIP5, FTCDNL1, PIH1D2, CIMIP2B, IL23A, APOF, RANBP10, GREB1, SARNP, FDFT1, SIT1, PMEL, ATP13A1, MRPS16, PTPMT1, SACK1A, WDR24, SLC23A1, DDI2, LXN, OR6C3, CTSB, AOX1, MCRIP2, PROCR, SLC2A11, GNPNAT1, KLHL21, POFUT4, PLEKHA3, CALU, METRN, MTR, WAPL, EIF2B1, MYBPC3, SLC39A13, TMEM204, AFF4, IQSEC1, MYH7B, CAMK2G, RNF207, SLC6A6, MELK, BMPR1A, C10orf95, DMWD, SOAT1, HILPDA, NUTM2A, PAN2, PHAF1, GNPTG, CKAP5, SUOX, PLEKHM2, SMARCB1, TIMELESS, KY, YY1AP1, TOR1AIP2, CENPF, CCT8, SKI, WFIKKN1, DNAJC14, USP17L2, ZNF268, TMEM233, TSR3, ENKD1, CIAO3, ESPN, KCNJ15, METTL26, ACD, IFI44L, SLC25A19, C6orf89, GALK1, IFI44, FBF1, NPR2, CTRL, ATOH7, ZNF93, CAMK2D, SLC67A2, RBMS2, EPHA2, HNRNPH3, KCP, CDC50B, PIK3R3, IRF2BP1, MATCAP1, EXOC3L1, THBS1, TSEN54, NDST2, DEFB130A, TNPO3, LCAT, SMIM1, OR3A3, ZNF486, LEAP2, LDB2, TDRD5, DDT, GPR137B, C16orf86, RPUSD1, ZZEF1, PBX4, KCNIP2, ERCC2, EFCAB11, STING1, KANSL1, BAG3, PRDX3, JPT1, CSTPP1, PRDM16, SLC25A16, TRADD, MKRN2OS, ROCK2, CLCNKA, KCTD19, HSPB7, SPAG8, ZNF140, GPR176, OR6C6, PROB1, RNF38, MZB1, GINM1, TPSAB1, FER1L6, CD38, ALPK2, NECAP2, BAZ2A, OR1A2, OR1D4, ARHGEF2, DLEU7, HASPIN, LSM3, ACTBL2, SPECC1L, MIF, ERBB3, ZNRF4, PSD2, PITX3, H3-3B, MEX3A, LYZL1, RPL22, CEBPZOS, CDK2, SLC35E2B, POLR1G, C11orf52, DLAT, SZRD1, TPRG1L, ZBTB48, PPP3CB, EDEM2, LGALS8, TMT1B, PRKCA, H3-4, LDB3, CYP2R1, CS, EDARADD, CCNI2, ALG9, COX11, LAMTOR2, PLEKHG5, RAB5B, NEUROD4, SEC24C, RPL41, MAPT, TESK2, GGT7, OR1G1, GLIPR2, DEFB135, TLN1, FBXL15, CLTA, SPATA22, FDPS, AGMAT, FAM20B, CKM, ZSWIM8, GDF5, TIMM8B, GIPR, RFLNA, RTN2, FSTL4, WAC, GNG13, CUEDC2, PANK4, GPBP1L1, KHDC4, ERO1B, IRF5, USP33, TAS1R1, FAM194C, SIL1, GRIK1, UNC13B, NTSR2, MIP, RGS10, ADAMTSL3, RARRES1, PDE1B, RHOU, SMARCAD1, LDB1, AGRP, PMF1-BGLAP, NOL9, CAMKK1, AHCYL2, HINT2, FGFBP2, PLAU, ZCCHC10, BLOC1S1, SALL3, CCDC17, ACOX1, DGKA, PPP5C, WRAP73, MUTYH, HOATZ, NASP, RNF41, SLC66A2, CCDC141, SLC66A3, BTG4, RDH5, SOWAHA, BST1, SYMPK, NR1H3, GLI2, FBXW4, FBXO46, DNAJC9, ATP6V0D1, PACSIN3, TPSB2, PRKD3, SPSB3, WASHC5, CHCHD10, KCTD20, IL13, DPEP2, CARS2, CCDC60, ATAD2, FAM131C, CCDC78, SNCG, TMEM43, ITPR2, CTNS, MYOZ1, PSMC6, LRRC36, TSPAN33, STAT2, NABP2, PATJ, NFKB2, XPC, ELOVL3, SYT11, TMED2, TRPV3, B3GNT9, USP54, KLC3, DAP3, ASH1L, FAM180B, E2F6, ARF1, SOX8, USP16, NDUFS3, CCDC154, PRKCH, LPIN1, EBLN2, OR2S2, STXBP4, PLEKHG4, MKRN2, IGFL1, ERGIC3, NANOS2, MOCOS, RIT1, GATA4, LPAR2, SEMA4A, FBXL16, PLEKHM1, GON4L, BHLHE41, GPBP1, PDE8A, TRAPPC9, ZNF90, VASP, AXDND1, PPP1R13L, TPSD1, MTCH2, CEP250, KATNA1, CCIN, DDB2, LRP4, APOH, ZNF14, CARMIL2, ACSS2, BRPF3, CEP104, MRPS7, ULBP3, SPATS2L, NEXN, PPARG, EPB41L5, ASPA, TRPV1, DERL3, EMC6, ITGA5, ARRDC5, KBTBD4, FEZ2, TMEM82, MMP24, INHBB, WBP2, TMEM100, RUFY2, MYDGF, RAPSN, ATP2A3, LACRT, DNAH10, IL18RAP, SUFU, OR13J1, MITF, MLF1, ETV7, ETS2, DIXDC1, PTX4, RNASEH2B, KIAA1328, MMEL1, ZNF605, ARL17B, RGL4, FBRSL1, NOL3, CRHR1, CELF1, METTL2B, GTSF1, DNA2, MTSS1, WNT9A, LMF1, CTNNA3, KCNAB2, GPATCH11, RAD50, SHROOM1, SLC28A1, UNC13D, DPEP3, PRR35, WDR90, HSF4, ANXA13, RYK, OGA, NCOR2, INPP5F, BACH2, PIM1, SMG5, FGF8, NHLRC4, LRP11, IBA57, ATP5F1B, FAM25A, RPS26, GDF11, AGO2, IMPDH1, NCKAP1L, TRIM11, UNK, SPON1, PEX10, ZNF84, ZHX1, CRYAB, CIMIP5, CRIM1, EIF2AK2, SSPN, SRARP, SMO, ANXA7, PSKH1, COPB1, SEC11A, ZNF253, ANTKMT, GLS2, SRRM4, HPDL, GDF9, CHFR, AGBL2, SDHD, FBXO32, SAP30BP, TMEM8B, IKZF4, CFAP74, CFAP68, NT5C, TTC34, RSRC1, SLC25A34, LRRC37A, RSPH6A, SIX6, SLC39A5, DUS2, MORN1, ARFGAP2, FDXACB1, MMACHC, KIF3A, NCBP3, ARHGEF39, RECK, SIRT1, RRAS2, FKBP7, PRRT4, EPHB1, MMRN2, PGLYRP1, MSS51, DNAJC16, ZNF572, DPCD, TNFRSF14, SHOX2, PRDX1, ZNF664, FEM1A, OR6C65, SLC25A44, ATP6V1F, CHCHD1, PRKAB1, FAM167A, ZBTB17, COL4A1, UBE2I, ARMH3, NUP160, FAM86B1, PCTP, CALML6, COQ10A, MRPL38, PI16, ACP2, SNRPD2, ULBP2, IL4, KLHL27, MUCL1, TOR1AIP1, OR1R1, PLIN3, NOVA2, GSS, POU2AF1, BACH1, LAYN, MNAT1, GFOD2, QPCTL, CCDC61, SMYD2, PLET1, ESYT1, RAET1L, TIPE1, MYL6, IL33R, IRS2, GIPC2, CLCN7, SSR2, TMEM94, CCDC163, TAPT1, FOSB, SSTR5, DDX55, CTDP1, HES3, PJVK, TCTN2, TYW2, UQCRQ, CENPT, PTS, MSTO1, C1QTNF8, LRCOL1, SHPK, FUBP1, MUC8, HCN3, CPNE5, DDHD1, ZNF10, ARMC7, NPM3, CLCNKB, ERLN, CEP112, OR1E1, OR10A7, NUBP2, GSTT1, OPN4, BAMBI, IGFALS, GSTT2, FAR1, ALPK3, PDZRN3, PPM1N, CEBPZ, TESK1, PPP2R1B, TET1, ATP8B1, UNKL, TICAM1, MAP3K7CL, ECD, ZNF101, ACTN2, HPS6, BCO2, TMEM182, DEFB134, ULBP1, C2orf69, LTN1, CCDC92, TOE1, RBM45, ZNF705D, DDTL, PXT1, CDK11A, MRPS34, PNPLA1, MEGF6, STYX, GRB2, FERMT2, CCDC136, GOLGA3, RYR2, CASP9, ORMDL2, PPIL4, PTGFR, NUP85, MMP11, C14orf39, FGD2, POLL, COL4A2, TTN, TSNAXIP1, ENPEP, TRIM47, SLC9A4, ZSWIM5, TPM2, FBLIM1, ZNF70, MMP19, FSIP1, PPP4R2, RAB44, CA9, PTPN14, MPP7, CFAP70, FBXL8, MAPK8IP3, IGFL2, NPHP4, KLHL38, ZC3H12D, NEIL2, NSMCE2, TEX12, ERO1A, TTC8, C1QTNF4, CTCF, FLNC, TSSK6, OPN1SW, C1orf35, MFSD1, HAGHL, ELP2, VPREB3, ERG, FAAP20, DRICH1, HRCT1, GTF2H3, OR6C75, IQCJ, PCMT1, ANKLE2, RAET1E, PDE3B, MSLN

Column: 41588_2024_1952_MOESM4_ESM.xlsx-S8-Supplementary_Table_8_Effector_gene_prioritisation
Genes (367): HLF, CEP112, MAST2, FLNC, ARHGEF2, ATAD2, LEAP2, TYW2, GPBP1, ACTRT2, DNA2, ANK2, MUTYH, HPGDS, COL4A1, LMNA, MPP7, ETS2, AXDND1, GNE, GLI2, CRYAB, FKBP7, MELK, KCNIP2, PCMT1, BLK, TOR1AIP2, ANKLE2, WRAP73, THBS1, UBE2I, MAP3K7CL, SPI1, HEATR1, P2RX2, BMPR1A, AFF4, HSPB8, H3-4, RGP1, DNAH10, PDLIM5, ITGA5, WNT9A, RRAS2, SLC67A2, ACTBL2, CHRAC1, NSMCE2, PPARG, EBLN2, NFIA, NPR2, FHOD3, ERO1A, CAMK2D, TTN, FRMD4B, CCT8, RECK, PRRT4, TRAPPC9, DNAJC18, CCDC136, UBQLN4, LPAR2, MKRN2, GPR176, INPP5F, OSBPL6, NCOR2, C16orf86, STRN, FAR1, LRRC37A, LXN, AGO2, USP16, RNF187, PEX10, TRPV1, MEGF6, GRK5, CRHR1, BACH2, NEDD4L, CARS2, CCDC17, ARSJ, PTPN4, TMEM182, NDST2, LMF1, KATNA1, WBP2, GFM1, OBSCN, ANAPC13, TRMT5, AKR1A1, CHFR, DERL1, MYPN, METRN, PROX1, CCDC141, GIPC2, TPM2, SUMO4, PTK2, PITX2, GBA2, ZCCHC10, NEXN, GPATCH11, AGRP, SHOX2, RAB40C, HPS6, VIT, TSEN54, LDB3, GPR153, LATS1, KANSL1, SPATS2L, PTPN14, TMEM185B, MLF1, FBXO32, GON4L, ACSS2, ARF1, ITPR2, GFOD2, GSS, CCDC60, ICMT, PTPRS, CALU, UQCRQ, RNASEH2B, H2AC25, SMIM5, GTF2H3, CLCNKA, PBLD, PSD, XPC, TESPA1, GPR137C, SMARCAD1, GRIK1, EFCAB11, C14orf39, ZSCAN2, DNAJB4, RAB20, DLAT, RAF1, SQLE, P2RX1, CD38, RAD50, FER1L6, MATR3, BHLHE41, OGA, SYMPK, CEP63, TIPE1, SYT11, MZB1, KY, KLHL21, KIAA1328, SEC11A, SGO2, HSPA4, PATJ, COL4A2, NFATC1, BAG3, NUP43, CPNE5, MYL6, DPCD, PAX5, CCDC92, DERL3, KLHL38, MIGA1, PROM1, IL18RAP, POFUT4, CDKN1A, MAPT, HSPB7, FAM167A, MNAT1, PDE1B, ZBTB17, ERCC2, TMEM233, STXBP4, CTNS, SLC23A1, ZNF572, PPP4R2, COQ10A, THAP3, MALT1, DMWD, PRKCZ, ROCK2, RASSF8, MCMBP, LLGL2, SMG5, FSIP1, PDE8A, SMYD2, WNT7A, GMIP, NCOA6, CCDC174, E2F4, MUCL1, FAM91A1, BCO2, TP53INP2, SYNPO2L, ALPK3, IMPDH1, ELP2, PPP2R1B, SPRYD4, RYR2, RPS26, RALB, MITF, WDR73, APOH, CTDP1, PDZRN3, BAIAP3, ADIRF, GREB1, CHCHD10, ERG, PLIN3, SOX8, SPON1, HERC4, LPIN1, MMD, EDEM2, DMPK, ATP13A1, DUS2, CREB3, CAND2, PRKCA, SKI, FOXN3, DIXDC1, FAAP20, TYW5, SIX4, IL33R, RER1, EPHB1, GOLGA3, BACH1, ATP9B, SMARCB1, CENPF, COX11, ALPK2, INHBB, VASP, CILP2, SLC38A6, SOAT1, LYZL1, ZNF664, MTSS1, ATP8B1, ITGAE, E2F6, NEUROD4, KDM4B, MORN1, WAC, LRRC47, RARRES1, TLN1, TPGS2, NMB, MRPS7, FERMT2, NPHS2, BAMBI, BMPR1B, RNF38, GNPNAT1, PRKD3, PACSIN3, MTR, SLC66A2, ING1, MAP3K7, SPATA24, SRRM4, PROB1, NOL9, PLEKHM1, EIF2AK4, CTSB, DLEU7, BRPF3, ENPEP, LAMTOR2, PSMA1, ATP6V0D1, CLCNKB, TMEM100, RAB44, ATP5F1B, ARRDC5, RNF207, TM2D1, COPB1, MYBPC3, NTAQ1, TTC8, ZNF253, VPREB3, FGFBP2, MADD, PRDM16, CTNNA3, DEFB136, FDFT1, SHPK, LGALS8, SLC6A6, STYX, RAB5B, KCNJ15, SSPN, TOR3A, NR1H3, VCL, PSMC6, LSM3, PPP1R1A, ACTN2, CRIM1, PDE3B, EDARADD, TRPC4AP, GBF1, FAM25A, FBLIM1, TAPT1

Column: 41588_2024_1952_MOESM4_ESM.xlsx-S10-Supplementary_Table_10_DCM_risk_from_PTV_and_PAV_in_DCM-causing_genes_in_UKB_and_GeL
Genes (10): BAG3, FLNC, DES, TNNT2, TPM1, MYH7, LMNA, RBM20, TTN, JPH2

Column: 41588_2024_1952_MOESM4_ESM.xlsx-S11-Supplementary_Table_11_Candidate_gene_rare_variant_association_with_DCM_HCM_and_HF_in_UKB
Genes (51): CAND2, KDM4B, CCDC92, PDLIM5, COL4A1, MAPT, HSPA4, TMEM182, FHOD3, GON4L, MITF, OBSCN, PITX2, BAG3, RNF38, SYNPO2L, THBS1, PDZRN3, NEXN, SLC38A6, LATS1, ALPK3, MYL6, NFATC1, TRPV1, MYBPC3, NEDD4L, HLF, PRKCA, ACTN2, NPR2, BACH1, PRDM16, STRN, ERG, HSPB7, MAST2, SSPN, MYPN, TRPC4AP, ZNF253, CAMK2D, SPATS2L, BAMBI, PROM1, CDKN1A, TTN, MAP3K7, MTSS1, RNF207, NFIA

Column: 41588_2024_1952_MOESM4_ESM.xlsx-S12-Supplementary_Table_12_Candidate_gene_rare_variant_association_with_DCM_HCM_and_HF_in_GeL
Genes (36): MYBPC3, PDZRN3, AXDND1, SLC38A6, CAND2, NEDD4L, PROM1, LATS1, FHOD3, MAP3K7, MYL6, NFATC1, BACH1, STRN, TRPV1, OBSCN, SYNPO2L, BAMBI, TRPC4AP, MAPT, GON4L, FOXN3, CDKN1A, NEXN, TTN, TMEM182, ALPK3, RNF38, MAST2, RNF207, MYPN, SSPN, BAG3, ACTN2, LMF1, PDLIM5

Column: 41588_2024_1952_MOESM4_ESM.xlsx-S13-Supplementary_Table_13_Candidate_gene_rare_variant_association_with_CMR_traits_in_UKB
Genes (41): PDLIM5, SSPN, PRKCA, TRPV1, THBS1, MITF, CAMK2D, PDZRN3, NPR2, SYNPO2L, CDKN1A, NFATC1, TMEM182, OBSCN, BACH1, COL4A1, NEXN, RNF207, MYL6, ALPK3, MAST2, STRN, SLC38A6, HSPA4, CAND2, GON4L, ACTN2, ERG, ZNF253, HSPB7, FHOD3, MAP3K7, PROM1, MYPN, TTN, MAPT, TRPC4AP, SPATS2L, BAMBI, NEDD4L, MYBPC3

Column: 41588_2024_1952_MOESM4_ESM.xlsx-S14-Supplementary_Table_14_Candidate_gene_ultra_rare_variant_MAF_0_00001_association_with_DCM_HCM_and_HF_in_UKB
Genes (47): CAND2, NPR2, KDM4B, SPATS2L, PDLIM5, PRKCA, NEDD4L, FHOD3, MITF, BAMBI, LATS1, TRPC4AP, THBS1, MAP3K7, PDZRN3, CAMK2D, TRPV1, BAG3, RNF38, ERG, MAST2, SLC38A6, PRDM16, COL4A1, HSPA4, ACTN2, MYBPC3, CCDC92, HSPB7, NFATC1, SYNPO2L, ZNF253, RNF207, STRN, TTN, ALPK3, NEXN, PROM1, MYL6, TMEM182, MAPT, MTSS1, OBSCN, MYPN, SSPN, GON4L, BACH1
